Gene lists read by software from the paper's tables and supplementary files (Rummagene). Names were converted to human gene symbols, whatever the organism studied; row order is not kept.

Genes (794): AASDH, ABCA2, ABCD4, ABHD12, ABHD2, ABL1, ACSL3, ACTB, ACTG1, ACVR1, ADAMTS6, ADAMTSL3, ADARB2, ADCYAP1R1, ADD3, AFDN, AGAP1, AGPAT4, AGTPBP1, AKT2, ALDOA, ALK, AMD1, AMFR, ANAPC16, ANKAR, ANKMY1, ANKRD12, ANO4, ANTXR1, ANXA4, APBB2, APLP1, ARHGAP12, ARHGAP21, ARHGAP31, ARHGAP5, ARHGEF10, ARHGEF4, ARL17B, ARL4C, ARL5A, ARX, ASIC2, ASPH, ASPNAT, ASPSCR1, ASRGL1, ASTN2, ATAD2B, ATF7IP, ATG4C, ATP11A, ATP1B1, ATP1B2, ATP6AP1, ATP8A1, ATRNL1, B2M, BACH1, BAG3, BAZ2B, BBX, BCAS2, BCL11B, BIN1, BMP6, BMPR1A, BPTF, BRINP3, BSG, BTG1, BUB3, C12orf57, C12orf76, C1QL2, C1orf21, C6orf62, C8orf34, CA1, CA10, CACNA2D1, CACNB2, CADM1, CALD1, CALR, CAMK2G, CAMK2N1, CAMKMT, CANX, CCDC7, CCK, CCNL1, CCNL2, CCNY, CCS, CDC14B, CDH10, CDH12, CDH13, CDH20, CDHR3, CDIN1, CDKN1B, CELF2, CEP128, CEP164, CEP350, CFL1, CHN1, CHRM3, CHRM5, CHST11, CHST9, CIRBP, CLIP4, CLSTN2, CLU, CMTM8, CNTN4, CNTN5, CNTNAP5, COLGALT2, CORO1C, CPEB2, CPQ, CPSF2, CRACD, CRADD, CREM, CRH, CRIM1, CRYAB, CSMD1, CSMD3, CSTB, CTNNA1, CTNNA2, CTTNBP2, CTTNBP2NL, CUTA, CUX1, CXCL14, CXXC4, CYB5R4, CYFIP1, DCC, DCLK2, DDX3X, DDX5, DENND2A, DENND2B, DENND5A, DGKB, DGKD, DGKG, DIAPH2, DICER1, DIP2B, DLG1, DNAH11, DNAH17, DNAJA4, DNAJB1, DNAJB11, DNAJB6, DNAJC6, DNER, DNM2, DOCK10, DOCK4, DOCK7, DOK5, DOT1L, DPH6, DPP10, DPP7, DPYSL5, DRC8, DSCAML1, DTNA, EDF1, EDIL3, EEF1A1, EGFR, EGLN3, EGR1, EHMT1, EIF1, ELAPOR2, ELMO1, ELOVL5, EML2, EML4, ENAH, ENC1, ENPP4, EPB41L2, EPHA6, EPM2A, ERBB4, ERI3, EVA1C, EYA4, FAM133B, FAM171B, FARP2, FAT1, FAU, FBXL7, FCGR2B, FCHSD2, FEZ1, FGF12, FGF13, FGF14, FIGN, FNBP1, FREM1, FRMD4A, FRMD5, FSTL5, FTL, FUS, FUT9, FYN, GAB2, GABARAPL2, GABBR1, GABPB2, GABRB1, GAD1, GAD2, GAK, GALNT13, GALNTL6, GAN, GANAB, GARRE1, GBE1, GHR, GIGYF1, GNA12, GNAI1, GNAO1, GNAS, GNG7, GPBP1, GPBP1L1, GPC6, GPM6A, GPR173, GPRC5B, GRIA4, GRID1, GRID2, GRIK1, GRIK2, GRIN3A, GRM8, GTF2IRD2B, HAPLN1, HDAC9, HEATR5A, HIPK3, HMGN2, HMGN3, HMGN5, HNRNPA2B1, HNRNPA3, HNRNPH1, HNRNPK, HNRNPM, HNRNPUL1, HPCAL1, HPS4, HPSE2, HS3ST4, HS3ST5, HS6ST3, HSD17B12, HSP90AA1, HSP90B1, HSPA1A, HSPA1B, HSPA8, HSPB1, HSPB8, HSPH1, HYCC1, ID2, IFT88, IGF1, IGSF11, IL1RAPL2, IL6ST, ILF3, ILKAP, INPP4B, INTS6, INVS, IQCK, IRF2BP2, IRS2, ISG15, ITGA8, ITM2C, ITPR2, ITPRID2, JAK1, JAM2, JARID2, JDP2, JUNB, JUND, KAT2A, KATNAL2, KAZN, KCNC2, KCND2, KCNIP1, KCNIP4, KCNQ5, KCTD6, KCTD8, KIAA1217, KIAA1958, KIDINS220, KIF13A, KIF13B, KIF26B, KIRREL3, KIT, KLHDC1, KLHL1, LAMP5, LAMTOR1, LAPTM4B, LDLRAD4, LEPR, LIMA1, LIMK2, LINGO2, LIX1L, LMF1, LPGAT1, LPIN2, LPP, LRCH3, LRMDA, LRP1B, LRRC3B, LRRC4C, LRRTM4, LSAMP, LSM14A, LTBP1, LUZP2, MAF, MAML3, MANBA, MAP3K14, MAP3K5, MAP4K4, MAPK4, MARCHF1, MARCKS, MAT2A, MBNL1, MDGA2, MEF2A, MEF2C, METTL25, MGAT4C, MGAT5, MGLL, MID1, MKRN3, MSI2, MTSS1, MTSS2, MXD4, MYH11, MYH14, MYO16, MYO6, MYRFL, NAALADL2, NACA, NACC2, NAV2, NBPF12, NCAM2, NCAN, NCKAP5, NCOA3, NCOA6, NCOA7, NECAB1, NECTIN2, NECTIN3, NEDD4, NFIB, NFIX, NFKB1, NHLRC3, NKAIN2, NKAIN3, NKTR, NLGN1, NLGN4X, NLGN4Y, NOS1, NOVA1, NPTXR, NR1D1, NR2F2, NR3C2, NR4A1, NR6A1, NRF1, NRG1, NRXN1, NRXN3, NSMCE2, NTM, NTNG1, NXF1, NXPH1, OFD1, OGFRL1, OPCML, OPHN1, OSBPL9, P2RX7, PAK2, PALS1, PAQR8, PARD3B, PARVA, PCBP1, PCDH11X, PCDH11Y, PCDH17, PCDH7, PCDH9, PCF11, PCGF5, PCP4, PCSK5, PDE3B, PDE7B, PDE8A, PDGFD, PDZD2, PDZRN3, PEAK1, PEG10, PELI2, PER3, PFDN5, PGM1, PHACTR1, PHACTR4, PHF8, PHYHIPL, PHYKPL, PID1, PIGN, PIGU, PIK3C2A, PITPNC1, PLA2G4C, PLCB4, PLCH1, PLCL1, PLCXD3, PLD5, PLEKHA7, PLP1, PLXDC2, PNPLA7, POLK, POU6F2, PPIA, PPIE, PPP1R3E, PPP2R5A, PPP4R1, PPP4R3A, PPP4R3B, PRIM2, PRKCA, PRKD1, PRKG1, PRMT1, PRNP, PROX1, PRRC2A, PSAP, PSD3, PSME4, PSMG4, PTCHD4, PTGDS, PTMA, PTPRD, PTPRG, PTPRJ, PTPRM, PTPRT, PWWP2A, PXK, PYGO1, QKI, RAB11B, RAB3IP, RAB8B, RABAC1, RALGAPA2, RALYL, RANBP17, RAPGEF1, RASGRF2, RASSF8, RBCK1, RBFOX1, RBM10, RBMS3, RECQL5, RELN, REPS1, RERG, REV3L, RFX3, RGS12, RHOBTB1, RICTOR, RIN2, RNF130, RNF217, RNH1, RO60, ROBO1, ROBO2, RORA, RPL10, RPL11, RPL13, RPL18, RPL19, RPL23, RPL23A, RPL24, RPL27, RPL27A, RPL28, RPL29, RPL30, RPL31, RPL32, RPL35, RPL36AL, RPL37A, RPL38, RPL41, RPL8, RPLP1, RPLP2, RPS12, RPS13, RPS15, RPS16, RPS17, RPS18, RPS19, RPS2, RPS20, RPS23, RPS24, RPS25, RPS27A, RPS28, RPS29, RPS3, RPS4X, RPS6, RPS6KA2, RPS8, RPS9, RPSA, RUNX1, SAFB2, SAMD4B, SASH1, SAT1, SCARB2, SCD5, SCG2, SCG3, SCML1, SCN1A, SCRG1, SDCCAG8, SDK1, SEC61B, SECISBP2L, SELENOW, SEMA5A, SEMA6D, SENP7, SEPTIN7, SERINC5, SERPINE2, SF1, SF3B1, SFPQ, SFSWAP, SGCD, SGCE, SGK1, SH3D19, SH3GL3, SHC2, SHISA6, SHTN1, SIK3, SIPA1L2, SIPA1L3, SKA2, SLC17A7, SLC20A2, SLC22A15, SLC24A2, SLC30A10, SLC35D1, SLC3A2, SLC44A1, SLC6A1, SLC8A1, SLIT2, SMAD5, SMIM14, SNCG, SNRNP70, SNRPD2, SNRPG, SNTG1, SON, SORBS1, SORCS1, SORT1, SOX1, SOX5, SPARCL1, SPATA6, SPG11, SPOCK1, SPOCK3, SPSB3, SRP14, SRP54, SRRM2, SRSF2, SRSF3, SST, ST3GAL1, ST3GAL5, ST6GAL1, ST8SIA4, STAT3, STAT5B, STIM2, STK10, STK3, STMN1, STX8, SULF1, SUMF1, SVIL, SYAP1, SYMPK, SYNDIG1, SYNPR, SYT1, SYT11, SZT2, TAB1, TAFA2, TALDO1, TAOK3, TBC1D22A, TBCB, TCEAL4, TCEAL9, TENM1, TENM2, TESK2, TF, TGFB1, THOC2, THSD4, TIAM1, TIMP2, TJP1, TLE2, TLE3, TM7SF2, TMBIM6, TMC7, TMEFF2, TMEM132C, TMEM147, TMSB10, TMSB4X, TMTC2, TNK2, TNR, TOB1, TOM1L2, TOX, TOX2, TPD52L1, TRA2B, TRIM2, TRPC3, TRPC4AP, TSC2, TSC22D2, TSHZ2, TSPAN7, TTC28, TUBA1A, TUBA1B, TUBB4A, TUBD1, UBA1, UBAP1, UBASH3B, UBB, UBL3, UBL5, UBQLN4, UNC13C, UNC5C, UNC5D, UPF3A, UPF3B, USP32, USP53, UVRAG, VEGFA, VGF, VPS28, VPS35L, VSTM2B, VWC2, WBP2, WDR1, WDR11, WDR20, WLS, WWC1, WWOX, WWP1, WWTR1, ZBTB20, ZC3H18, ZEB1, ZEB2, ZFAND4, ZFAND5, ZHX3, ZKSCAN1, ZNF141, ZNF146, ZNF226, ZNF331, ZNF33A, ZNF385D, ZNF428, ZNF518A, ZNF536, ZNF565, ZNF608, ZNF611, ZNF644, ZNF678, ZNF717, ZNF75A, ZNF804B, ZNF83, ZNRF3, ZSWIM6
Column: Table_3.XLSX-IN-SV2C-Symbol

Genes (867): ABCA2, ABCB1, ABHD3, ABI3BP, ABL1, ABLIM1, ACAP3, ACAT2, ACOT11, ACSL3, ACTB, ADAM33, ADAMTS6, ADAMTS9, ADARB2, ADCY8, ADD3, ADNP, ADRA1A, AGAP1, AGPAT4, AHCYL2, AK5, AKAP13, ALCAM, ALDOA, AMER2, ANAPC16, ANAPC5, ANK1, ANKAR, ANKRD12, ANKRD28, ANO2, ANO4, AP1B1, APBB2, APC2, APIP, APLP1, ARHGAP12, ARHGAP22, ARHGAP35, ARHGAP5, ARHGEF4, ARIH2, ARL17B, ARL4C, ARL5A, ARMH1, ARPP21, ARSB, ASAP3, ASIC2, ASIC4, ASPSCR1, ASRGL1, ASTN2, ATAD2B, ATF7IP, ATM, ATN1, ATP1B1, ATP1B2, ATP2B4, ATP8A1, B3GAT1, B4GALNT4, BAALC, BAG3, BBS2, BCAR3, BCAS2, BICC1, BPTF, BRINP3, BSG, BTBD3, BTF3, BUD31, C12orf57, C6orf62, C8orf34, C9orf85, CACNA2D1, CACNG4, CADM1, CALB2, CALD1, CALN1, CALR, CAMK2G, CAMK2N1, CANX, CAPN2, CAPZB, CARF, CCDC146, CCDC174, CCDC50, CCK, CCNL1, CCNY, CCS, CDC14B, CDH10, CDH12, CDH13, CDH20, CDH4, CDH9, CDK19, CDK5RAP2, CDK5RAP3, CELF2, CEP97, CFL1, CHD1L, CHD4, CHD7, CHKA, CHN1, CHRM3, CHRNA2, CHST11, CIRBP, CKB, CLIP2, CLSTN2, CLU, CNKSR3, CNR1, CNTN4, CNTN5, CNTNAP2, CNTNAP4, CNTNAP5, CNTRL, COL11A1, COL16A1, COL21A1, COL25A1, COL5A3, COL7A1, COMMD10, COPE, CPE, CPNE2, CPQ, CRACD, CREM, CRH, CRIM1, CRYAB, CSMD1, CSMD3, CTBP2, CTNNA1, CTNNA3, CTSB, CTTNBP2, CUEDC1, CUTA, CUX1, CXCL12, CXCL14, CXXC4, CYFIP1, CYSTM1, CYTH1, DAB1, DCC, DCLK2, DCTN4, DDT, DDX5, DENND2A, DENND4C, DENND5A, DGKB, DGKG, DHX9, DIAPH2, DIP2A, DIP2B, DLC1, DLG1, DMAP1, DNAJA4, DNAJB1, DNAJB2, DNAJB6, DNAJC6, DNER, DNM2, DNM3, DOCK10, DOCK11, DOCK4, DOCK7, DPH6, DPP10, DPP6, DPYSL3, DSCAM, DSCAML1, DTNA, DUSP1, EDF1, EDIL3, EEF1A1, EEF2K, EEPD1, EFCAB14, EGFR, EGLN3, EGR1, EHMT1, EIF1, EIF3E, ELL2, ELOB, ELOVL5, EMID1, ENAH, ENC1, ENHO, ENOSF1, EPHA6, EPM2A, EPN2, ERBB4, ESRRG, EVA1C, FAM107A, FAM107B, FAM171B, FARP2, FAT3, FAT4, FAU, FBXO30, FCGR2B, FCHO1, FCHSD2, FDFT1, FGF1, FGF12, FGF13, FGF14, FIGN, FNBP1, FOS, FOXN3, FOXO3, FRMD4A, FRMD4B, FRMD5, FRMPD1, FSCN1, FSTL5, FTL, FUS, FUT9, GABARAPL2, GABBR1, GABRA2, GABRB1, GAD1, GAD2, GAK, GALNT13, GALNTL6, GANAB, GBE1, GIPC1, GLUL, GNAI1, GNAS, GNG7, GPBP1, GPM6A, GPM6B, GPR137B, GPR149, GPR173, GPRC5B, GPS2, GPSM2, GREB1L, GRIA4, GRID1, GRID2, GRIK1, GRIK2, GRIN3A, GRIP1, GRM7, GTF2F2, H3-3B, HDAC9, HEXD, HFM1, HGFAC, HIP1, HIPK2, HMGN2, HMGN3, HNRNPA2B1, HNRNPK, HP1BP3, HPS4, HS3ST5, HS6ST3, HSD17B12, HSP90AA1, HSP90B1, HSPA1A, HSPA1B, HSPA5, HSPA8, HSPB1, HSPH1, HTRA1, IFRD1, IFT27, IGF1, IGF2R, IGFBP5, IGSF11, IL1RAPL1, IL1RAPL2, IL6ST, ILF3, ILKAP, INPP4B, INSR, INTU, IQCK, IQGAP1, IRF2BP2, IRS2, ITCH, ITFG2, ITGA8, ITGB1, ITPR2, IWS1, JAK1, JUND, KANSL1L, KAZN, KCNAB1, KCNC2, KCND2, KCNIP1, KCNIP4, KCNJ2, KCNQ5, KCNT2, KCTD12, KCTD8, KIAA0930, KIAA1217, KIF26B, KIF5B, KIRREL3, KIT, KLF12, KLHL24, KLHL5, LAMA3, LAMTOR1, LAMTOR4, LANCL1, LAPTM4B, LDLR, LDLRAD4, LENG8, LGALS1, LGR5, LHFPL3, LHFPL6, LIMA1, LIMS1, LINGO2, LMTK1, LPGAT1, LPIN1, LPIN2, LPP, LRCH3, LRIG2, LRP1B, LRRC3B, LRRC4C, LRRTM4, LSAMP, LSM7, LTBP1, LUZP2, LYPD6, MAGED2, MAML3, MANBA, MAP4, MAP4K4, MAP7, MAPK4, MARCKSL1, MAT2A, MBNL1, MDGA2, MED14, MEF2C, MFAP3L, MGAT4C, MICALL2, MKRN3, MMP16, MORC3, MTSS2, MXI1, MYL6, MYO16, MYO6, MYO9B, NAALADL2, NACA, NASP, NAV2, NCAM2, NCOA2, NCOA3, NCOA7, NDST4, NEBL, NELFE, NELL1, NENF, NFATC3, NFIA, NFIB, NICOL1, NINL, NKAIN2, NKAIN3, NKTR, NLGN1, NLGN4X, NLGN4Y, NONO, NOVA1, NPAS3, NPTXR, NR2F2, NR3C2, NR4A1, NR6A1, NRG3, NRGN, NRXN1, NRXN3, NT5C2, NTNG1, NUCLEOLIN, NUP160, NUP188, NXPH1, OAZ2, OFD1, OGFRL1, OOEP, OPCML, OPHN1, PAAF1, PABPN1, PACS2, PALLD, PAM, PAN3, PARD3, PCBP3, PCDH11X, PCDH11Y, PCDH17, PCDH7, PCDH9, PCGF5, PCMTD2, PCP4, PDE1A, PDE1C, PDE3A, PDE3B, PDE4B, PDE8A, PDIA3, PDZD2, PDZRN4, PEBP1, PEX5L, PFDN5, PHACTR1, PHACTR4, PHF10, PHF21A, PHF6, PHF8, PIGC, PIK3C2A, PILRA, PIP5K1B, PITPNC1, PLA2G4C, PLCB4, PLCE1, PLCL1, PLCXD3, PLD5, PLEKHA7, PLP1, PLPPR1, PLS3, PNOC, PNPLA7, POLA1, POLR2L, POMT2, PPIA, PPP1R15A, PPP1R1C, PPP2R2B, PPP4R2, PPP4R3A, PREX2, PRKCA, PRKD1, PRMT1, PRNP, PROX1, PRUNE2, PSAP, PSEN1, PSME4, PSRC1, PTBP2, PTCHD4, PTGES3, PTHLH, PTMA, PTPRD, PTPRE, PTPRG, PTPRJ, PTPRM, PTPRZ1, PWWP2A, PWWP3A, PYROXD1, QKI, RAB10, RAB11B, RAB39A, RABAC1, RABEP2, RALYL, RAMP1, RAPGEF1, RASGRF2, RBFOX1, RBMS2, RBMS3, RCL1, REC8, RELN, REPS1, RERGL, REV3L, RFX2, RFX3, RGS12, RGS16, RGS6, RIN2, RNF217, RNF220, ROBO1, ROBO2, RORA, RPL10, RPL11, RPL13, RPL13A, RPL18, RPL19, RPL23, RPL23A, RPL24, RPL27, RPL27A, RPL28, RPL29, RPL30, RPL31, RPL32, RPL35, RPL36, RPL37, RPL37A, RPL38, RPL41, RPL8, RPLP0, RPLP1, RPLP2, RPS11, RPS12, RPS13, RPS15, RPS16, RPS17, RPS18, RPS19, RPS19BP1, RPS23, RPS24, RPS25, RPS27A, RPS28, RPS29, RPS3, RPS4X, RPS4Y1, RPS5, RPS6, RPS6KA2, RPS8, RPS9, RPSA, RSRC1, RUNX1, RYBP, RYR3, S100A6, SAFB2, SALL1, SAT1, SCD5, SCG2, SCG3, SCN9A, SDCCAG8, SDK1, SEL1L3, SELENOW, SEM1, SEMA6D, SENP7, SEPTIN10, SEPTIN7, SEPTIN8, SERF2, SERINC5, SERPINH1, SETX, SEZ6L, SF3B1, SFPQ, SFSWAP, SGCD, SGCE, SGCZ, SGK1, SGTA, SHISA6, SHISA8, SHTN1, SIK3, SIPA1L3, SIRT2, SLC17A7, SLC1A2, SLC1A3, SLC20A2, SLC22A23, SLC22A3, SLC24A2, SLC24A3, SLC35F4, SLC39A11, SLC44A1, SLC6A8, SLC8A1, SLC9A8, SLIT2, SMAD5, SMAD9, SMARCC1, SMOC1, SNCG, SNRNP70, SNRPD2, SNTG1, SNX24, SNX29, SON, SORBS1, SORCS1, SORCS2, SORCS3, SORL1, SOX5, SPARCL1, SPG11, SPOCK1, SPOCK2, SPOCK3, SPPL2B, SPSB3, SQLE, SRCIN1, SREBF2, SRGAP2, SRGAP2C, SRP14, SRRM1, SRSF2, SRSF3, SRSF6, SST, ST3GAL5, STAG1, STARD13, STARD3, STAT5B, STMN1, STMN4, STX8, SUMF1, SVIL, SYAP1, SYMPK, SYNDIG1, SYNPR, SYT1, SYT11, SYT17, TAB2, TAC3, TAF1C, TAFA1, TAFA2, TAOK3, TBC1D22A, TECR, TENM3, TF, THOC2, THSD4, THSD7A, THSD7B, TIAM1, TIMM23B, TIMP2, TJP1, TLE1, TLE2, TMBIM6, TMEFF2, TMEM147, TMEM196, TMEM259, TMEM38B, TMEM47, TMEM59, TMSB10, TMSB4X, TMTC2, TMTC4, TNIK, TNK2, TNRC18, TNS3, TOM1L2, TOX3, TPD52L1, TPD52L2, TPPP, TPT1, TRA2A, TRA2B, TRAK1, TRIM26, TSC2, TSC22D2, TSPAN7, TTLL7, TUBA1A, TUBA1B, TUBB2A, TUBB2B, TUBB4A, TUG1, U2SURP, UBA1, UBASH3B, UBB, UBC, UBE2E1, UBE2H, UBE4A, UBL3, UBXN2A, UBXN7, UNC13C, UNC5C, UNC5D, UNK, UNKL, UPF2, UPF3A, UPF3B, UQCC3, USP32, USP53, USP54, USPL1, UTY, UVRAG, VAV2, VIP, VPS28, VPS35L, VWC2, VWC2L, VWCE, WDR1, WWOX, WWP1, YIF1B, YJU2B, ZBTB20, ZC3H7A, ZEB1, ZEB2, ZFAND5, ZFHX3, ZFYVE16, ZHX2, ZKSCAN1, ZMAT3, ZMIZ1, ZNF208, ZNF33A, ZNF385D, ZNF428, ZNF462, ZNF518A, ZNF536, ZNF565, ZNF608, ZNF652, ZNF710, ZNF75A, ZNF804A, ZNF804B
Column: Table_3.XLSX-IN-VIP-Ensemble_id

Genes (867): ABCA2, ABCB1, ABHD3, ABI3BP, ABL1, ABLIM1, ACAP3, ACAT2, ACOT11, ACSL3, ACTB, ADAM33, ADAMTS6, ADAMTS9, ADARB2, ADCY8, ADD3, ADNP, ADRA1A, AGAP1, AGPAT4, AHCYL2, AK5, AKAP13, ALCAM, ALDOA, AMER2, ANAPC16, ANAPC5, ANK1, ANKAR, ANKRD12, ANKRD28, ANO2, ANO4, AP1B1, APBB2, APC2, APIP, APLP1, ARHGAP12, ARHGAP22, ARHGAP35, ARHGAP5, ARHGEF4, ARIH2, ARL17B, ARL4C, ARL5A, ARMH1, ARPP21, ARSB, ASAP3, ASIC2, ASIC4, ASPSCR1, ASRGL1, ASTN2, ATAD2B, ATF7IP, ATM, ATN1, ATP1B1, ATP1B2, ATP2B4, ATP8A1, B3GAT1, B4GALNT4, BAALC, BAG3, BBS2, BCAR3, BCAS2, BICC1, BPTF, BRINP3, BSG, BTBD3, BTF3, BUD31, C12orf57, C6orf62, C8orf34, C9orf85, CACNA2D1, CACNG4, CADM1, CALB2, CALD1, CALN1, CALR, CAMK2G, CAMK2N1, CANX, CAPN2, CAPZB, CARF, CCDC146, CCDC174, CCDC50, CCK, CCNL1, CCNY, CCS, CDC14B, CDH10, CDH12, CDH13, CDH20, CDH4, CDH9, CDK19, CDK5RAP2, CDK5RAP3, CELF2, CEP97, CFL1, CHD1L, CHD4, CHD7, CHKA, CHN1, CHRM3, CHRNA2, CHST11, CIRBP, CKB, CLIP2, CLSTN2, CLU, CNKSR3, CNR1, CNTN4, CNTN5, CNTNAP2, CNTNAP4, CNTNAP5, CNTRL, COL11A1, COL16A1, COL21A1, COL25A1, COL5A3, COL7A1, COMMD10, COPE, CPE, CPNE2, CPQ, CRACD, CREM, CRH, CRIM1, CRYAB, CSMD1, CSMD3, CTBP2, CTNNA1, CTNNA3, CTSB, CTTNBP2, CUEDC1, CUTA, CUX1, CXCL12, CXCL14, CXXC4, CYFIP1, CYSTM1, CYTH1, DAB1, DCC, DCLK2, DCTN4, DDT, DDX5, DENND2A, DENND4C, DENND5A, DGKB, DGKG, DHX9, DIAPH2, DIP2A, DIP2B, DLC1, DLG1, DMAP1, DNAJA4, DNAJB1, DNAJB2, DNAJB6, DNAJC6, DNER, DNM2, DNM3, DOCK10, DOCK11, DOCK4, DOCK7, DPH6, DPP10, DPP6, DPYSL3, DSCAM, DSCAML1, DTNA, DUSP1, EDF1, EDIL3, EEF1A1, EEF2K, EEPD1, EFCAB14, EGFR, EGLN3, EGR1, EHMT1, EIF1, EIF3E, ELL2, ELOB, ELOVL5, EMID1, ENAH, ENC1, ENHO, ENOSF1, EPHA6, EPM2A, EPN2, ERBB4, ESRRG, EVA1C, FAM107A, FAM107B, FAM171B, FARP2, FAT3, FAT4, FAU, FBXO30, FCGR2B, FCHO1, FCHSD2, FDFT1, FGF1, FGF12, FGF13, FGF14, FIGN, FNBP1, FOS, FOXN3, FOXO3, FRMD4A, FRMD4B, FRMD5, FRMPD1, FSCN1, FSTL5, FTL, FUS, FUT9, GABARAPL2, GABBR1, GABRA2, GABRB1, GAD1, GAD2, GAK, GALNT13, GALNTL6, GANAB, GBE1, GIPC1, GLUL, GNAI1, GNAS, GNG7, GPBP1, GPM6A, GPM6B, GPR137B, GPR149, GPR173, GPR75-ASB3, GPRC5B, GPS2, GPSM2, GREB1L, GRIA4, GRID1, GRID2, GRIK1, GRIK2, GRIN3A, GRIP1, GRM7, GTF2F2, H3-3B, HDAC9, HEXD, HFM1, HGFAC, HIP1, HIPK2, HMGN2, HMGN3, HNRNPA2B1, HNRNPK, HP1BP3, HPS4, HS3ST5, HS6ST3, HSD17B12, HSP90AA1, HSP90B1, HSPA1A, HSPA1B, HSPA5, HSPA8, HSPB1, HSPH1, HTRA1, IFRD1, IFT27, IGF1, IGF2R, IGFBP5, IGSF11, IL1RAPL1, IL1RAPL2, IL6ST, ILF3, ILKAP, INPP4B, INSR, INTU, IQCJ-SCHIP1, IQCK, IQGAP1, IRF2BP2, IRS2, ITCH, ITFG2, ITGA8, ITGB1, ITPR2, IWS1, JAK1, JUND, KANSL1L, KAZN, KCNAB1, KCNC2, KCND2, KCNIP1, KCNIP4, KCNJ2, KCNQ5, KCNT2, KCTD12, KCTD8, KIAA0930, KIAA1217, KIF26B, KIF5B, KIRREL3, KIT, KLF12, KLHL24, KLHL5, LAMA3, LAMTOR1, LAMTOR4, LANCL1, LAPTM4B, LDLR, LDLRAD4, LENG8, LGALS1, LGR5, LHFPL3, LHFPL6, LIMA1, LIMS1, LINGO2, LMTK1, LPGAT1, LPIN1, LPIN2, LPP, LRCH3, LRIG2, LRP1B, LRRC3B, LRRC4C, LRRTM4, LSAMP, LSM7, LTBP1, LUZP2, LYPD6, MAGED2, MAML3, MANBA, MAP4, MAP4K4, MAP7, MAPK4, MARCKSL1, MAT2A, MBNL1, MDGA2, MED14, MEF2C, MFAP3L, MGAT4C, MICALL2, MKRN3, MMP16, MORC3, MTSS2, MXI1, MYL6, MYO16, MYO6, MYO9B, NAALADL2, NACA, NASP, NAV2, NCAM2, NCOA2, NCOA3, NCOA7, NDST4, NEBL, NELFE, NELL1, NENF, NFATC3, NFIA, NFIB, NICOL1, NINL, NKAIN2, NKAIN3, NKTR, NLGN1, NLGN4X, NLGN4Y, NONO, NOVA1, NPAS3, NPTXR, NR2F2, NR3C2, NR4A1, NR6A1, NRG3, NRGN, NRXN1, NRXN3, NT5C2, NTNG1, NUCLEOLIN, NUP160, NUP188, NXPH1, OAZ2, OFD1, OGFRL1, OOEP, OPCML, OPHN1, PAAF1, PABPN1, PACS2, PALLD, PALM2AKAP2, PAM, PAN3, PARD3, PCBP3, PCDH11X, PCDH11Y, PCDH17, PCDH7, PCDH9, PCGF5, PCMTD2, PCP4, PDE1A, PDE1C, PDE3A, PDE3B, PDE4B, PDE8A, PDIA3, PDZD2, PDZRN4, PEBP1, PEX5L, PFDN5, PHACTR1, PHACTR4, PHF10, PHF21A, PHF6, PHF8, PIGC, PIK3C2A, PILRA, PIP5K1B, PITPNC1, PLA2G4C, PLCB4, PLCE1, PLCL1, PLCXD3, PLD5, PLEKHA7, PLP1, PLS3, PNOC, PNPLA7, POLA1, POLR2L, POMT2, PPIA, PPP1R15A, PPP1R1C, PPP2R2B, PPP4R2, PPP4R3A, PREX2, PRKCA, PRKD1, PRMT1, PRNP, PROX1, PRUNE2, PSAP, PSEN1, PSME4, PSRC1, PTBP2, PTCHD4, PTGES3, PTHLH, PTMA, PTPRD, PTPRE, PTPRG, PTPRJ, PTPRM, PTPRZ1, PWWP2A, PYROXD1, QKI, RAB10, RAB11B, RAB39A, RABAC1, RABEP2, RALYL, RAMP1, RAPGEF1, RASGRF2, RBFOX1, RBMS2, RBMS3, RCL1, REC8, RELN, REPS1, RERGL, REV3L, RFX2, RFX3, RGS12, RGS16, RGS6, RIN2, RNF217, RNF220, ROBO1, ROBO2, RORA, RPL10, RPL11, RPL13, RPL13A, RPL18, RPL19, RPL23, RPL23A, RPL24, RPL27, RPL27A, RPL28, RPL29, RPL30, RPL31, RPL32, RPL35, RPL36, RPL37, RPL37A, RPL38, RPL41, RPL8, RPLP0, RPLP1, RPLP2, RPS11, RPS12, RPS13, RPS15, RPS16, RPS17, RPS18, RPS19, RPS19BP1, RPS23, RPS24, RPS25, RPS27A, RPS28, RPS29, RPS3, RPS4X, RPS4Y1, RPS5, RPS6, RPS6KA2, RPS8, RPS9, RPSA, RSRC1, RUNX1, RYBP, RYR3, S100A6, SAFB2, SALL1, SAT1, SCD5, SCG2, SCG3, SCN9A, SDCCAG8, SDK1, SEL1L3, SELENOW, SEMA6D, SENP7, SEPTIN10, SEPTIN7, SEPTIN8, SERF2, SERINC5, SERPINH1, SETX, SEZ6L, SF3B1, SFPQ, SFSWAP, SGCD, SGCE, SGCZ, SGK1, SGTA, SHISA6, SHISA8, SHTN1, SIK3, SIPA1L3, SIRT2, SLC17A7, SLC1A2, SLC1A3, SLC20A2, SLC22A23, SLC22A3, SLC24A2, SLC24A3, SLC35F4, SLC39A11, SLC44A1, SLC6A8, SLC8A1, SLC9A8, SLIT2, SMAD5, SMAD9, SMARCC1, SMOC1, SNCG, SNRNP70, SNRPD2, SNTG1, SNX24, SNX29, SON, SORBS1, SORCS1, SORCS2, SORCS3, SORL1, SOX5, SPARCL1, SPG11, SPOCK1, SPOCK2, SPOCK3, SPPL2B, SPSB3, SQLE, SRCIN1, SREBF2, SRGAP2, SRGAP2C, SRP14, SRRM1, SRSF2, SRSF3, SRSF6, SST, ST3GAL5, STAG1, STARD13, STARD3, STAT5B, STMN1, STMN4, STX8, SUMF1, SVIL, SYAP1, SYMPK, SYNDIG1, SYNPR, SYT1, SYT11, SYT17, TAB2, TAC3, TAF1C, TAFA1, TAFA2, TAOK3, TBC1D22A, TECR, TENM3, TF, THOC2, THSD4, THSD7A, THSD7B, TIAM1, TIMM23B, TIMP2, TJP1, TLE1, TLE2, TMBIM6, TMEFF2, TMEM147, TMEM196, TMEM259, TMEM38B, TMEM47, TMEM59, TMSB10, TMSB4X, TMTC2, TMTC4, TNIK, TNK2, TNRC18, TNS3, TOM1L2, TOX3, TPD52L1, TPD52L2, TPPP, TPT1, TRA2A, TRA2B, TRAK1, TRIM26, TSC2, TSC22D2, TSPAN7, TTLL7, TUBA1A, TUBA1B, TUBB2A, TUBB2B, TUBB4A, TUG1, U2SURP, UBA1, UBASH3B, UBB, UBC, UBE2E1, UBE2H, UBE4A, UBL3, UBXN2A, UBXN7, UNC13C, UNC5C, UNC5D, UNK, UNKL, UPF2, UPF3A, UPF3B, UQCC3, USP32, USP53, USP54, USPL1, UTY, UVRAG, VAV2, VIP, VPS28, VPS35L, VWC2, VWC2L, VWCE, WDR1, WWOX, WWP1, YIF1B, YJU2B, ZBTB20, ZC3H7A, ZEB1, ZEB2, ZFAND5, ZFHX3, ZFYVE16, ZHX2, ZKSCAN1, ZMAT3, ZMIZ1, ZNF208, ZNF33A, ZNF385D, ZNF428, ZNF462, ZNF518A, ZNF536, ZNF565, ZNF608, ZNF652, ZNF710, ZNF75A, ZNF804A, ZNF804B
Column: Table_3.XLSX-IN-VIP-Symbol

Genes (852): AASDH, ABCA2, ABCB1, ABHD3, ABTB3, ACAP3, ACAT2, ACER3, ACSL3, ACTB, ACVR1C, ACYP1, ADAM10, ADAP2, ADARB2, ADCY8, ADD1, ADD3, ADGRB1, ADGRV1, AGAP1, AGPAT4, AGTPBP1, AK5, AKAP12, AKAP13, ALCAM, ALDOA, AMER2, ANKRD12, ANKRD18A, ANKRD28, ANKRD37, ANKS1A, ANKZF1, ANO4, ANXA4, APBB2, APC, APC2, APIP, APLP1, APOE, ARAP2, ARFRP1, ARHGAP22, ARHGEF4, ARIH2, ARL17B, ARMH4, ARPP19, ARPP21, ASAP2, ASIC2, ASPNAT, ASPSCR1, ASRGL1, ASTN2, ATF4, ATF7IP, ATN1, ATP1B1, ATP2B4, ATP8A1, B3GAT1, B3GAT2, B4GALNT4, BACH2, BBS9, BBX, BCAS2, BMP2K, BMPR1A, BMPR1B, BPTF, BRD9, BRINP3, C12orf76, C1orf21, C3orf70, C6orf62, C8orf34, CA1, CA10, CACNA2D1, CACNB2, CADM1, CADPS2, CALD1, CAMK2D, CAMK2G, CAMK2N1, CAMKMT, CANX, CAPZB, CARMIL1, CAST, CBLN2, CCK, CCNL1, CCNL2, CCNY, CCS, CD63, CDC14B, CDH10, CDH12, CDH13, CDH9, CDHR3, CDK5RAP2, CDK5RAP3, CECR2, CELF2, CEP162, CEP85L, CFL1, CHD4, CHN1, CHRDL1, CHRM3, CHST1, CIRBP, CKB, CLASRP, CLCN7, CLIP2, CLK1, CLSTN2, CLU, CNR1, CNTN4, CNTN5, CNTNAP2, CNTNAP4, CNTNAP5, COBL, COL11A1, COL16A1, COL21A1, COL5A2, COLGALT2, COMMD10, COPS9, CPE, CPEB2, CREB5, CREM, CRYAB, CRYBG3, CSGALNACT1, CSMD1, CSMD3, CSTB, CTNNA1, CTNNA2, CTNNA3, CTTNBP2, CUTA, CUX1, CXXC5, CYSTM1, DAB1, DACH1, DCC, DCLK2, DDT, DDX39A, DDX5, DENND2A, DENND5A, DGCR2, DGKB, DGKG, DLC1, DLGAP1, DMAP1, DNAJA4, DNAJC6, DNM2, DNM3, DOCK10, DOCK4, DOCK7, DOK5, DPP10, DPYD, DSCAM, DSCAML1, DSE, DTX1, DYNC1LI2, EDA, EDF1, EDIL3, EEF1A1, EEF1D, EGR1, EHMT1, EIF1, EIF2S2, EIF3G, ELAPOR2, ELL2, ELMO1, ELOB, ELOVL5, ELP4, EML2, ENC1, ENO1, EPB41L2, EPHA6, EPHB1, ERBB4, ESRRG, ETV1, EVA1C, EVI5L, FABP7, FAM107A, FAM13C, FAM171B, FAT3, FAU, FBXL7, FCHSD2, FDFT1, FEM1C, FGF1, FGF12, FGF14, FGGY, FIGN, FMNL2, FNBP1, FOS, FOSB, FOXO3, FRMD4A, FRMD4B, FRMD5, FSTL5, FTL, FUS, FUT9, GAB1, GAB2, GABARAPL2, GABBR1, GABRA2, GABRB1, GAK, GALNT13, GALNTL6, GBE1, GDI2, GHR, GIPC1, GLIS3, GNAI1, GNAO1, GNAS, GNG7, GPC6, GPCPD1, GPM6A, GPM6B, GPS2, GRIA4, GRID1, GRID2, GRIK1, GRIK2, GRIK4, GRIN3A, GRIP1, GRM3, GRM7, GRM8, H2AZ2, H3-3B, HDAC9, HIP1, HMGCS1, HMGN3, HNRNPA2B1, HNRNPA3, HNRNPH1, HNRNPK, HNRNPM, HNRNPU, HP1BP3, HPCAL1, HS6ST3, HSD17B12, HSP90AA1, HSPA1A, HSPA1B, HSPA8, HSPB1, HSPH1, IFNAR2, IFRD1, IGFBP5, IL1RAP, IL1RAPL1, IL1RAPL2, ILKAP, INSR, INTS11, INTS6, INTU, INVS, IQCK, IQGAP1, IRS2, ITCH, ITGB8, ITM2C, ITPR2, JUNB, JUND, KAT2A, KAZN, KCNAB1, KCNC2, KCND2, KCNIP4, KCNK13, KCNQ5, KCTD8, KHDRBS3, KIAA0930, KIAA1217, KIF26B, KIFC3, KIRREL3, KLF12, KLF7, KLHL24, KLHL32, KLHL4, KMT5C, L3MBTL4, LAMA2, LAMTOR4, LCORL, LDLR, LDLRAD4, LEKR1, LENG8, LGALS1, LGI4, LHFPL6, LHPP, LIMS1, LIMS2, LINGO2, LMF1, LMF2, LMO3, LMTK1, LPP, LRCH3, LRP1, LRP1B, LRP6, LRRC3B, LRRC4C, LRRK2, LRRTM4, LSAMP, LSM7, LUZP2, MAD1L1, MAML3, MAN1A1, MAN2B1, MANBA, MAP3K5, MAP4K5, MAP7, MAPK12, MAPK4, MAPK8IP1, MARCHF1, MARCKS, MAT2A, MBNL1, MCM3AP, MDGA2, MEF2A, MEF2C, MEIS2, MFAP3L, MGAT4C, MGAT5, MICALL2, MINK1, MIS18BP1, MMD2, MMP16, MOB3B, MPPED2, MT3, MVB12B, MYH14, MYL6, MYLK, MYO1D, MYO6, MYO9B, NACA, NAV1, NAV2, NBPF19, NCAM2, NCAN, NCKAP5, NCOA7, NCOR2, NEBL, NECAB1, NECTIN3, NEDD9, NELL1, NENF, NFIA, NFIB, NFIC, NICOL1, NKAIN2, NKAIN3, NKTR, NLGN1, NLGN4X, NLGN4Y, NONO, NOVA1, NPAS3, NPC1, NPTXR, NR3C2, NR4A1, NR6A1, NRG1, NRG3, NRGN, NRP1, NRXN1, NRXN3, NSMCE2, NSMF, NT5C2, NTNG1, OAZ2, OFD1, OGFRL1, OOEP, OPCML, OPHN1, PABPN1, PACS2, PAK2, PALLD, PAM, PAMR1, PCBP1, PCDH11Y, PCDH15, PCDH17, PCDH7, PCDH9, PCED1B, PCGF5, PCP4, PCSK5, PDE1A, PDE1C, PDE4B, PDE7B, PDGFD, PDZD2, PDZRN3, PDZRN4, PEBP1, PER1, PEX5L, PFDN5, PFKFB3, PHF10, PID1, PIK3C2A, PIK3C2B, PIP5K1B, PITPNC1, PKD2, PKP4, PLA2G4C, PLCH1, PLCL1, PLCXD3, PLD5, PLEKHA7, PLP1, PLPPR1, PLXDC2, PNPLA7, POC1B, POLR2L, POU3F2, POU6F2, PPARGC1A, PPDPF, PPFIA1, PPIA, PPM1B, PPP2R2B, PPP2R3A, PREX1, PRIM2, PRKCA, PRKD1, PRKG1, PRMT1, PRNP, PRP4K, PRPF38B, PRUNE2, PSAP, PSD3, PSEN1, PSME4, PSRC1, PTBP1, PTCHD4, PTMA, PTPRD, PTPRG, PTPRK, PTPRT, PTPRZ1, PWWP3A, PXK, QKI, RAB31, RAB33A, RAB40B, RAB5A, RABAC1, RALGDS, RALYL, RAMP1, RANBP17, RAPGEF1, RASGRF2, RBFOX1, RBMX, RBPJ, REEP3, REL, RERGL, RFNG, RFX3, RFX4, RGN, RGS12, RGS20, RGS6, RHOBTB1, RHPN1, RIN3, RNF13, RNF213, RNF220, RNH1, ROBO1, ROBO2, ROGDI, RORA, RORB, RPL10, RPL11, RPL12, RPL13, RPL13A, RPL18, RPL19, RPL23, RPL23A, RPL24, RPL27, RPL27A, RPL28, RPL29, RPL30, RPL31, RPL32, RPL35, RPL36, RPL36AL, RPL37, RPL37A, RPL38, RPL41, RPL8, RPLP1, RPLP2, RPS11, RPS12, RPS13, RPS15, RPS16, RPS17, RPS18, RPS19, RPS19BP1, RPS2, RPS20, RPS23, RPS24, RPS25, RPS27A, RPS28, RPS29, RPS3, RPS4X, RPS4Y1, RPS6, RPS6KA2, RPS6KA5, RPS6KB2, RPS8, RPS9, RPSA, RTCB, RUNX1, RYBP, RYR3, S100A6, SAFB2, SAT1, SBF1, SCG2, SCG3, SCLT1, SCN1A, SDK1, SEC14L5, SEL1L, SELENOK, SELENOW, SEMA6D, SEPTIN7, SERF2, SERINC5, SERPINH1, SETX, SEZ6L, SF1, SFSWAP, SGCD, SGCZ, SGMS1, SH3GL3, SH3GLB2, SHC2, SHROOM3, SHTN1, SIK3, SIRT2, SLAIN1, SLC12A2, SLC16A9, SLC17A7, SLC1A2, SLC20A2, SLC22A15, SLC24A2, SLC35F1, SLC39A11, SLC4A4, SLC4A7, SLC8A1, SLIT2, SNCG, SNRNP70, SNRPD2, SNTG1, SNX29, SON, SORBS1, SORCS1, SORCS3, SORL1, SOX4, SOX9, SPAG9, SPARC, SPARCL1, SPATA6, SPG11, SPOCK1, SPOCK2, SPPL2B, SPRED1, SPSB3, SQLE, SQSTM1, SRCIN1, SREBF2, SRGAP2, SRGAP2B, SRP14, SRRM1, SRRM2, SRSF2, SS18, SST, ST3GAL5, ST6GALNAC3, STAG1, STARD3, STMN1, STMN4, STRIP2, STX8, STXBP4, STXBP6, SUMF1, SV2C, SVIL, SYAP1, SYNDIG1, SYNJ2, SYNPR, SYT1, SYT11, SYT17, TAB2, TAFA1, TAFA2, TAFAZZIN, TALDO1, TAOK3, TBC1D22A, TCEAL4, TECPR2, TENM2, TENM3, TESK2, TET2, TEX264, TF, TFRC, TGFB1, THSD7A, TIMM23B, TIMP3, TMBIM6, TMC7, TMEFF2, TMEM151A, TMEM165, TMEM184B, TMEM196, TMEM219, TMEM259, TMEM47, TMSB10, TMSB4X, TNIK, TNK2, TNR, TNRC18, TOM1L2, TOX3, TPD52L2, TPPP, TPT1, TRHDE, TRIM2, TRIR, TRPM3, TRPS1, TSC2, TSHZ1, TSHZ2, TSPAN7, TTC28, TTC7A, TTF1, TTYH1, TTYH3, TUBA1A, TUBA1B, TUBB2A, TUBB4A, UBA1, UBA52, UBB, UBC, UBE2G1, UBL3, UBL5, UBXN1, UNC13C, UNC5C, UNC5D, UPF3A, UPF3B, USP32, USP53, UST, UTY, UVSSA, VASH1, VGF, VPS28, VPS35L, VSTM2B, WASHC1, WWC1, WWOX, WWTR1, XKR4, XRCC4, XYLT1, YJU2B, ZEB2, ZFAND5, ZFPM2, ZFX, ZFYVE16, ZKSCAN1, ZMAT3, ZMIZ1, ZNF135, ZNF208, ZNF331, ZNF365, ZNF385D, ZNF428, ZNF565, ZNF608, ZNF611, ZNF644, ZNF75A, ZNF804A, ZNF83, ZSWIM6
Column: Table_3.XLSX-L2_3-Ensemble_id

Paper: PMC7844401 (part 4 of 7)
